Paper: PMC10104878 (part 59 of 99)
Source: Rummagene, which extracts columns of genes from supplementary tables. Genes are given as human symbols even where the study used another organism, and not in the table's order.

Column: 41419_2023_5788_MOESM3_ESM.txt--Unnamed_313
Caption: on five independent GBM expression datasets for all the human TFs [33] (Supplementary Table **S2**)  Supplementary Table S2
Genes (406): ARMCX1 SCN1B MTG1 UQCRH TNF KLK4 TOR1AIP1 PCMTD2 KIAA0319L MCM3AP CCNB1 SNX2 PLSCR4 NPTN SLC9A2 PCSK7 BCAT1 LRRC37B LARGE2 CCL28 GAMT CXCR5 FBXO21 NRG1 PHACTR4 DEPDC7 HMGB4 LMNTD1 KRT73 NOVA1 PES1 CCDC86 MYCN LMX1A SLC6A3 IL17C GPR15 APOBEC2 DNAJB12 PPP1R14D DNM3 KIR2DL4 ATXN3L CYP2A13 ALG13 XPNPEP2 POMT1 NECAB2 DNAAF1 ARMH3 PDE6G AGRP TSEN34 CSMD2 RAP2C GTF2H1 IL5RA ATP1A2 ADRA1D ATAT1 CYP4A11 RDH11 MUSK C2 CELA3B OR7C2 PBX1 TPSAB1 PLEKHN1 IL36G M1AP SLC12A4 SPTBN4 TCEAL2 CYP3A43 SPRN CCL23 RNF123 S100A10 DCN CEP350 ADCY1 CXCL2 DNAJC27 NSD3 HAX1 PRICKLE3 NR3C2 GJB5 FBXO40 CD79A TYMS GRM4 TTLL6 PRDM5 ADPRHL1 SAXO6 UPK1A WDR6 GLRA1 DGCR2 SPAG9 PCDH19 PAX4 TBC1D5 ATOH1 FHOD3 PSMB7 MRM3 GRB2 APEX2 LRP6 PRPF38A TSGA13 IPO7 PEX5L HBQ1 RPL15 IMPDH2 BLK PKLR SVIL HPX DDX51 MIA2 ADAM17 DUT SMDT1 OR2H2 SDE2 MYL11 H2AZ2 PNMA3 GRK6 KCNQ4 CEP162 GP2 SSR1 GMCL1 SYNJ1 DNAJC22 IGFBP4 MBD1 CHRNB2 LCOR PTPN21 PTGS1 TBCCD1 TMEM63A NOL4 ATF7 FUZ TONSL SIGLEC7 FAM163A ALDH18A1 MADCAM1 LTB OR2F1 SH3GLB1 CRH KCNQ2 TUBGCP6 ARVCF UPB1 CYTH4 MVP GKN2 ZNF175 NAA16 NLRP3 NTRK1 CLDN3 RELB HFE TP53I3 EP300 MTERF3 RCHY1 SH3GL3 SRSF10 ANKRD31 FUCA2 NEURL1 ERI3 F10 ATP6V1G2 MAT2A CACNG5 HM13 IER3 KCNN4 CTSA MYH3 PPP1R15B HNRNPU TACC2 SFTPC TGFBR1 MED1 SPPL2C ADPRS MARCKS FARS2 HAL ADAP2 KCNE1 SCML4 SMTNL1 PSG9 CHRM4 CDC42EP2 OSTF1 RECQL C8orf33 CCL7 CLDN18 ATRX STIL PBK DRP2 NUDCD1 AVPR2 AMMECR1 C4BPB HTR6 BUB1B ARMCX5 TTC28 RAB26 SLC39A13 IGFBP5 BHLHE23 GRAP2 TMEM270 EPB41L1 HK3 SEMA7A UBR7 DPT PLP2 FOXN4 PSMD8 EIF3F CTNNA3 PTPRJ SLC25A41 SPATA3 CCDC85B NCBP2 KLHL23 INTS5 TMEM60 TSC22D2 SARM1 RNF10 NLRP4 CAPZB TRMT13 NECAP1 RHOG MBD5 SFTPD POLA1 CDK11A CD28 EFNA4 PPM1D APOC3 SLC6A7 RAB40B UBE2E2 POLB STARD8 SNTB2 DUS2 PTGDR2 ORAI2 MB MRPS18B UTF1 TIAM1 INCENP TNFRSF10D CTPS2 HEXD SEC31A PAEP FAM177A1 CEP95 GNLY MAGEC3 APRT RGR BCL11A TMC2 S1PR2 INTS1 THADA RASGRP3 DLL4 SEPHS1 RAPSN MTMR4 ZMIZ1 FGF18 SNX27 CHD1 SEMA3F PPP1R37 ZNF124 TRAPPC14 CNGB1 PDIA2 BAG5 PADI1 APOA5 TNS4 CDH13 PRSS58 DSCAML1 MED14 NOS1 PYY PRKDC ADD1 SLC25A18 ECE1 GRIN2A MAL PLEKHH3 PDE1B FRK SAFB2 GCM1 TCIM SLC8A1 ZNF93 EPHX3 ALDH3B1 TRIM56 FBXL16 TRIM3 VENTX GAL3ST2 STX4 EVA1C SOX4 HCCS POU5F1B VIL1 VSTM4 BTG2 ZNF440 CYP1B1 CLOCK PDE4A ZNF34 ZBTB38 OR2C1 CDKL5 ZBTB14 PLSCR1 EPC2 MOS PISD COL11A2 TNFAIP3 PTX3 CRLF1 HRH3 LRRN4CL ZNF524 GNL2 FOXA2 SHOC2 PARL NCOA3 CYTH3 MKRN1 EDA PPP1R8 MBD3 IFNL1 SPAG11B CASR MTTP IFT88 CTDSP1 GSC2 SLC7A4 PTPRU VCF2 E2F2 BUB1 ERGIC1 CCT8L2 MSC VPS4B WNT10B MAP2K7 SLC10A3 BAIAP2L1 RAE1 ANKMY1 CAPS2

Column: 41419_2023_5788_MOESM3_ESM.txt--Unnamed_314
Caption: on five independent GBM expression datasets for all the human TFs [33] (Supplementary Table **S2**)  Supplementary Table S2
Genes (405): SPATA25 RXFP3 KRTAP5-8 NAT1 COLGALT1 PSME3IP1 MVK ZNF180 CEACAM3 CBL RTF1 GABRB2 MYO19 STRBP BBLN CHAD MTERF3 BEND3 HCFC1R1 ADPRHL1 PRDM11 ARHGEF7 LMTK1 MTMR3 RUNX1 H2AZ1 GFI1B VSX1 PRR4 ARL1 GRK6 ADCY9 HSDL1 DUSP12 ALPP CPSF4 AGXT COX20 PRSS23 AP2A1 SELENON EFNA5 GAS1 YWHAG UBR4 SMYD1 GNMT MTA3 WDR37 GRIA4 PSG1 C10orf67 VPREB3 ZNF573 TOP1 PRKACG CREBZF SLC16A3 PAFAH2 FGF21 ANKRD55 COA5 HS3ST4 CPN1 MTARC1 IFIT5 PRODH2 U2AF2 RHAG LMF2 DUSP23 ADAMTSL2 IL22 IGHMBP2 GCN1 FCER2 CHERP P2RY4 ST3GAL2 SSTR5 DEFA4 PRUNE1 BLVRA TIMP1 PRDM15 MAN1A2 IRAK4 SLC6A3 MYH10 LTA ARR3 PPFIA3 UMPS TTC39A GYS1 BPGM ADH6 TMEM270 XK CFD PCDHB11 CRTC1 FHL5 ZBTB20 IL34 SLC25A42 GNAO1 VDR CDC14A DUS3L RBMS1 SMIM3 GRM7 ZFR SPRYD7 USH1C PMM2 TRAF3IP2 URM1 RAP1A ADGRG5 WDR77 TAGLN ARHGAP24 PROS1 INSL3 B3GNT4 TRMT61A OR10H3 RBM12B CRHBP ULBP1 FOXJ3 CEP72 ARF1 SLC9A7 UPK2 GPR85 R3HDM4 GRK1 GNA11 CEP83 TFF2 MMP21 AQP5 RBFOX1 DNASE1L3 WDR83 KLC1 ADO MAD2L1BP IL1RAP LEAP2 SLPI CRY1 ABCA4 KPNA3 CYP2E1 NECTIN1 SEC16A GNAT1 MAP2K5 UBN2 B3GNT6 ROPN1 BEX2 ZNF264 DDX5 USP5 APC GATA5 MTSS2 LIPF CCDC60 AKT2 MYO15A TLCD3B RPL26L1 ATP2C1 CHRNA3 IL6R EAF2 MACROH2A2 ZNF2 PRLH PTGER4 S100A11 ABT1 DIP2B CD302 TRA MAPK8 SLC6A7 TLE1 IL23R SH2D1A NUBP1 EXOC3L1 CRH FRMPD1 MLN SLC25A34 TNFAIP3 RBMY1A1 CRTC2 HRH3 NCBP1 NOLC1 FAM193A ASXL3 PTPRN2 ZBTB7B ATP1A3 PTBP1 PRMT6 EP400 NOC3L DPF2 CNOT1 ACACA PRTN3 TGFBR2 SCAF11 ADAM22 KDM4B NRAP ANAPC5 CDC42BPG TSC1 C11orf24 CTNNAL1 AGR2 SIGLEC7 CSHL1 RPL19 PDHA2 FCGR2B HSPA12B GRM1 GDAP1 CPSF1 RAC1 MATN1 ESPNL TRAPPC8 MATK FBXO34 TGM3 ANAPC10 LPAR2 CHM FIP1L1 TDP2 C1orf116 GOLM1 KIF15 LONRF3 SPSB3 MTURN DOCK6 SLC22A8 GK2 HLA-DOA KPNB1 TNFAIP6 CSRP1 CCDC121 ZZEF1 CEACAM1 SMG8 SMC3 SLC22A14 GRM2 THBS1 APOC1 ZNF682 B3GALT2 DNAI2 FLNA PRXL2C HLA-A P4HA2 FCGR2C YEATS4 FCHSD2 DYRK1A DARS1 HTR1B CYP4X1 DHDDS CKM GPR162 TRIM27 STIP1 TNFRSF1A HTR1A TNPO2 RECQL5 SLC22A9 KLF12 TSPAN7 LIPH MYO10 ENTREP3 FBXO21 PPFIA1 TRNAU1AP CD36 VGLL1 GUCY2D SLC6A9 DUOX2 MZF1 PNLIPRP1 B3GAT3 RARS1 MACO1 MEGF11 FZD1 DENR CAPN10 NKRF ZBTB17 TRIM17 PIANP MRPS27 CRX APTX VPS26A PARG DRD2 FXYD3 GPR15LG UBE2I IL12A TTC9B SGCG DENND4C IL15RA FAM3D POU2AF1 TSKS PGM3 NXPE1 NGDN CFAP410 LGALS14 EIF3E PLOD3 TGFBI CCL24 CCDC125 PURA SULT2A1 TBX2 MTNR1B CCNL2 AVPR1B ALS2 SALL1 CLEC2B NAPB TADA2A KCNH1 TEF ZNF93 PAAF1 OR51B5 DNAJC7 LRRC56 NOS1 UBA52 TAF7 TBX20 TTLL11 MAU2 POLD1 WAC PPT1 MTRFR PFN2 QSOX1 CYP2B6 ADAMTS15 TET2 NUTM1 PRR14 GALNT17 STXBP6 KHDRBS2 VPS37D NFKBIB MKRN3 KRT83 CPM DDX56 RNASE6 CELA2A GP9 PSMB8 NIPAL3 ABHD13 SLC25A37 SLAIN1 FOXP3

Column: 41419_2023_5788_MOESM3_ESM.txt--Unnamed_315
Caption: on five independent GBM expression datasets for all the human TFs [33] (Supplementary Table **S2**)  Supplementary Table S2
Genes (404): CIPC RPL3L GDI1 DSG3 NR1D2 TNP2 DFFB NR5A1 KLHL10 MTNAP1 MAPT PDSS2 XRCC2 ZBTB1 MBD4 ELSPBP1 MDM2 ZFP36L1 ACADM RHBG FUT2 B3GNT3 MLF2 HTR1A CFAP45 RARRES2 PRLR HACL2 GRM3 ELOVL4 MTHFR MINDY3 CCNC LGALS1 KLK4 TMT1A CPNE1 FOXA1 ELAVL3 LSM14A ZC3H4 NUP214 PIK3R1 PODXL ZSCAN5A FAAH2 DEFA6 CCL5 FAM50A OLFML2A FZD6 UMOD GARIN4 ISM1 ATF7IP TINAG PTGR3 CIMIP1 ERN2 TNPO1 GNAS CRACR2B SSR4 WRN LIMS1 PGLYRP1 MAPK14 GLTPD2 TRIM10 MYBPC2 SLC9A6 SCG3 MIER3 TLX2 SMARCAD1 CNTN1 PSG1 SYNPO SMCP PRKRA CNTNAP2 S100A4 RHOJ GRM8 SSX5 CXCR3 AQP7 UBXN1 PLEKHO2 RALY SAMSN1 VGLL1 NR1I2 WTAP QSOX1 RSPRY1 NTF3 MAS1 PODXL2 PAX5 CALCA PTX3 AMBN IGSF8 NGF FOXB1 TMEM47 TLK2 FUT7 GPR171 THBD CD1B DSE BPI PTGIS CDK10 CCL11 IHO1 RSRC2 H2AP TMEM248 TBCCD1 ZNF208 HUS1 ABHD2 ARMCX1 CIZ1 SLC7A4 CCNL2 PUM3 JAK3 NASP TNPO2 OR5I1 TSPAN12 PSD TNFRSF13C PSMD13 OMP ANKZF1 WDR93 SMPD3 PLA2G12B LMTK3 CNTNAP5 RRP8 BANP TMBIM1 NVL GRM2 ZNF34 PRG2 MUC3B ACSL4 MDH1 RAB11B MAST1 TUB CAV2 PPP4R4 SMARCA4 TACR3 TIMP4 FLNA BBS1 C8orf74 JPH4 PSMB2 ZNF529 RIOK2 SLC10A1 HNRNPH3 DYRK1A MYL7 ANKRD46 QPCTL MYO3A SFTPC ZNF609 ACTRT2 RXFP2 IQGAP3 CRYGA TJAP1 SLC8B1 WNT16 TARBP2 SCAMP1 DNAJB4 CRHR2 SETD6 CLINT1 CYP27B1 ZNF10 PARD3B PKD1 GPR21 APAF1 PRG3 COPS9 GUCA2A MFN1 LRRC27 LIPT1 HFE EDNRB SPATA3 MAP3K10 ANK3 DRD2 PLIN1 SLC7A1 FSCN3 DNASE1L2 MTHFD2 CCDC88A KCNK5 CCDC88B SLC35F3 DKK3 RBMXL2 RAB1A LARGE2 NACC1 TRIM56 ADD1 FITM1 MAGEE1 ZNF184 BRAT1 OXR1 LIAS GARIN6 HAT1 YWHAG SLC39A2 RAI1 CDK2 HNRNPC CD276 SLC12A4 FSD1L RB1 WASF1 HBE1 TRPC4 TMUB2 BCL6 TNFRSF1B REM1 NCR1 BOK BCOR POGLUT1 ANKLE1 ABCC11 CD9 THAP9 ING3 NFIA FCGR3B CDK13 AFF3 BPIFA1 SYT2 DPP7 SYT15 KRTAP4-1 CACNA1I RUNX1 ULK2 PLSCR1 THAP12 PYGL GLT8D2 MGAT3 HADH TMED4 VPREB1 EIF2AK1 SLC38A7 RPL27 ANKRD26 CDC42BPG ACACA IL17F F8 ZNF700 SRCAP LAMTOR1 TBC1D10C FBXO28 APOLD1 DCLRE1C CCR4 KIF7 RBBP8 CEP78 BMP7 SDF4 SH3BP2 ATAD1 SPAG4 CEP68 RBP1 CEACAM7 ADAD1 ATG12 EIF3L SPEM2 DEFB118 RUNX2 EMC1 ITGB1BP2 TDO2 RANBP1 PIGM ABLIM1 GPR135 AUNIP OSBPL9 BORCS6 CA6 C19orf33 NEK10 REPIN1 ADARB2 FLI1 RIF1 APBB1 CLDN3 MIER1 POLL ASPA UBXN6 RPF1 CNNM1 TREH MPL ZNF221 HTR1B INHBB LDLRAD4 CELA2B PHLDB2 TGM4 RBM10 CD40 NOP2 HLA-B TTYH1 POLR2F NFAT5 CCSER2 ASB13 TRIO SLC14A2 SPRN CRYBA4 ECE1 AP2A1 MECP2 DBF4B UNC93B1 H4C7 STK35 KLHL20 NDRG2 IRGQ SLC22A12 CSMD1 BCL7B FANCM PRDM2 PGC GOLIM4 STRADA SMC4 BPIFB2 LSP1 CIMAP1A KIF21B LGMN SLC68A1 PTBP3 PTPN7 EDAR SCHIP1 EIF2S3 MUC5AC RILPL2 KRT3 TMEM109 MRNIP C10orf62 IL3 LGALS9 SPTA1 MRC2 GPRASP3 PRUNE1 C10orf53 ADPRHL1 PPDPF

Column: 41419_2023_5788_MOESM3_ESM.txt--Unnamed_316
Caption: on five independent GBM expression datasets for all the human TFs [33] (Supplementary Table **S2**)  Supplementary Table S2
Genes (401): ZNF721 PANX2 KIF22 KCNMB2 CCDC13 MAT1A CCDC88A LRTM2 TAF1L ZNF235 INTS12 CEACAM5 SHCBP1L WNT3 ATP13A2 SLC16A14 UBE2Z TOR1AIP1 GRM4 COL17A1 DHX37 MRE11 CEP78 CHRM4 ATP2B3 OGA ELAVL4 MED25 MRPL45 ATP1A3 C1QA GIMAP1 PROZ F8 SBNO2 FKBP14 HTR6 AJUBA SNTB1 PCDHA5 CDK5R1 DHX33 CFAP74 RNF17 KCND3 TEKTL1 KIF15 STARD10 MRPL43 INHA B4GALNT3 HDGF FXYD4 AK1 CRISP1 TNFRSF18 GTSF1L GPR31 SEC61A1 FAM110A SERPINA2 CENPU CTDSP1 ACKR5 MYL4 ZNF112 EPB41L1 IDNK KIF17 ZNF276 GLYAT SERPINA6 DMC1 ICAM1 TSGA13 SERPINA7 CCNG2 SRSF9 SLC9A3 CALY SUSD6 EXOSC4 FUT3 EIF1AX ACBD5 SLC28A3 MMAB ZNF26 H4C13 BTG1 PRR7 CAD COL4A2 TMEM229B GPIHBP1 KCNN2 CYP20A1 MS4A6A HIPK1 CTSG TCL1A FER RIT1 PAX4 LRMDA TERF2IP LSAMP RRP9 PUM1 MYO1E RTN4 PRKN GTF2H4 TP73 OAZ2 PDILT MSANTD2 IQSEC3 DNAJB12 HLA-C GAD1 AATF SLC19A1 CD1A EPN3 FHIP2B RFTN2 CA7 MT1H GCNT4 LAPTM4B NRROS CSTF2T GLG1 LDAH GRK4 C2 GTF3C2 PSME3 TSPEAR INSM2 ARMC10 ATP6V1G2 YWHAQ SMARCA2 NCOA5 SAMD4B UBE2G2 SSX3 TSLP MDC1 CACFD1 SPTBN5 SLC17A4 SLC30A5 RGS16 CSTL1 C5AR2 CKM GNRH2 UBE2B PRLR GNG5 PTPRC ZNF419 ABCE1 TMEFF1 TNRC6B GDF10 TPSG1 DDX18 SOCS3 GARIN3 ANO6 TAAR2 POMC KAT6A PCMT1 CNOT2 RAB26 IRF2BP2 CHST8 CDA OAZ3 DGKQ ITGA2B DKC1 HPS6 USP38 LILRB1 ENOPH1 MEX3D MEF2D UTS2R HOXD12 GON4L NARS2 HNF1A ENG ADRA2C TAS2R1 CA11 RLN3 TTYH3 RPN1 ADAMTS7 RIMS1 TGFB2 RXRA ITGA2 SLC34A3 TSSK2 LSM4 PRF1 TOM1L2 SIM1 DNAH3 PPP2R3C ACRV1 ZNF707 SKAP2 SPMIP3 EEF1D DDX52 EXOG OSM XCR1 MGAT5 KLK15 RPL37A ACTL6B LCN8 NCEH1 PRDM10 USP2 CD177 SVOP FASLG PPP1R16B RNGTT TNNC2 AKAP8L NAMPT KIR3DL3 TPO VIPR2 AKAP1 EPHB2 KLRK1 DUS4L PTBP1 HOXB5 ISG20L2 DUSP21 NKTR IFNA10 PTP4A2 USPL1 ITPR2 SLC17A1 CIB3 MOBP CSF3R GUCY1B1 VSX1 YWHAH UPK3A BIK MRS2 MTPAP RNF31 SPATA25 IKBKB HOXB3 CHRNA4 ZIC3 MYEF2 SYMPK GSG1 GCKR VAPA YY1AP1 GFRA3 EPHA10 AURKA RBM42 APOA1 ENTPD5 TSR3 TSBP1 ST7 SLC22A1 CHRD BMP8B EFNA5 CPLX2 TRMO PARVG DYRK1A NTSR1 ZSCAN4 SLC20A1 CKS2 SCO2 PCCB TMEM174 AKR1B10 PRMT1 LHX1 CHPF2 SPATA32 UBXN4 KXD1 MUC4 UCN3 USP48 PSMF1 CARD8 FAM8A1 LPP CCR4 EIF4E2 ZMYM1 BTRC CELSR1 ABCD3 EHD2 THPO FAM20B SYCE3 ZER1 TCERG1 ITPRIPL2 NALF1 RHAG WASF3 TIMP1 VPS16 SPAM1 NCR2 LY96 FHIP2A STAG2 STMN4 NOCT TRIP10 GIPR CD276 LRRTM4 PQBP1 CDNF ITPRID2 DDX41 MGRN1 GZMB OPRM1 GFRA4 ARIH2 FSTL4 TMEM63A PEX3 TLN1 SLC60A1 WDR41 USP5 TRAM1 AMPH SART3 SLC5A8 OXT LTO1 CRYGC SAG ZNF253 NXPE1 FGD2 PYGM TAOK2 ARSA STMN1 MPO GPR135 BSPRY ENAH PCOLCE TREX2 STXBP3 EVA1C MFSD1 TBC1D13 LDHD SPAG9 BAHCC1 SPG7 HDC OR8D2 MAP3K10 MAB21L4 GDF11 SNAI2 GPR15

Column: 41419_2023_5788_MOESM3_ESM.txt--Unnamed_317
Caption: on five independent GBM expression datasets for all the human TFs [33] (Supplementary Table **S2**)  Supplementary Table S2
Genes (392): AHDC1 ZNF260 MTRFR NPBWR2 NRXN2 NFKBIZ SDR39U1 CEP290 TOB2 OR2B6 MC2R SACM1L ZNF572 WFDC11 FUCA2 MUC6 ZNF443 SEC61G ERCC6 LRRC56 ZDHHC8 RNF146 PTCD1 MAT1A MAGI1 ARMC1 IL37 RNASE4 PLA2G2E CFAP410 TLK1 HNF1A FOXO4 CACNG4 TNMD MYBPC3 ANKRD60 PTGER3 CASP10 MMP14 PEX1 CD5 PCDH10 TNFAIP3 CYLC1 ENOPH1 SLC18A1 LGR6 GABRR2 FZD5 HLA-F MAGEB4 CDH15 FGF9 ZNF143 CTDSP1 ACOX2 OR51E2 TRIP4 TSPO2 TMEM209 RAE1 MLXIPL MOG ZNF219 APLP1 MCF2 FOXR1 CRYGA ZNF623 ZNF432 SPATA16 GFRA3 SHISA5 C5AR2 DCAF4L2 CACYBP SEMA4G THRA CENATAC NUP88 INPP1 SRP72 RFLNA PRX MCAM WNT7B COL14A1 GRIN3A PDCD2 ZBTB3 BCL2L11 HNRNPD MCFD2 APOBEC3C CAP1 TK1 BEX1 FABP3 OGFR CCDC88A PRRG3 FMNL2 RPS2 SCARB1 MAP2K3 RBMS1 ANKRD44 INPP4A MLKL B3GNT5 OR2S2 DACT1 GLRB HNRNPC HSDL1 FTO H1-7 URB2 OGFOD3 TGIF1 OXT DNM3 CBR4 FZD1 RBM42 KMT2A KLHL13 SPATA46 STATH NONO ISG20L2 USP33 LCK HGS COL6A1 N4BP2L1 SMTNL1 MYL7 JADE2 SLC25A19 LPAR6 SRC ESPNL LAIR1 RSRC1 ITGA7 SNX22 GNAT2 TBX5 TRIM50 CALU GPR19 DGCR6L RPN2 EMP2 DAO PXN NHLH1 LRSAM1 ZBTB17 EFNB3 CHRNA4 CEP250 PPARA KCNC2 PUM1 KRTAP5-8 AMOTL2 RAD17 XDH SMAD6 RNF186 ELP2 VSIR GPR183 ANKRD13B NUFIP2 HSD17B2 CYP4F22 SLC7A1 GUCA1A APOBEC3B UBE2K ST3GAL2 PIK3R3 RUNX1T1 H6PD C1R GABPB1 TSGA13 CCDC70 ERLIN1 LUZP1 THAP1 OTC ABHD16A NAGA POGZ STAP2 CLPP PTGER4 NOS1AP ZNF627 LEPR ZNF177 KEL HRC EIF4A1 TTC19 CTNNA2 PTCRA RNGTT TIAL1 B4GALT1 MYO7B RBM4B KLHDC10 VPS26C DLX4 TAS2R7 NEU3 CCDC63 PCP4L1 WNT10B KCNK4 PRR7 BMP7 RMND1 LRRTM2 LMNA NUP107 ZNF23 SLC39A14 MASP2 RAB3IL1 S1PR5 MID2 CCDC77 ZNF580 PDCD4 KYAT1 TRPV5 PPP1R18 MARK2 EPS8L1 ZNF436 NOVA1 TCP11 ADD1 TMPRSS2 ZNF33B VPS9D1 MTSS1 NCKAP1L AGK SOX1 PCSK5 ZNF695 CXXC4 RRN3 RFC3 GPR171 ZNF821 KRT6B TRIM15 NOXA1 CCSER2 CFP FAM186B RPS3 CCN6 BAAT NECAB2 GATD3 CKS1B SOS1 SCD SERPINH1 MTAP CBX2 KLHL40 FRY DSTYK C11orf42 FKBP6 PRDM14 DIDO1 AIMP1 SEBOX EPHB3 CRYBB2 MRPL12 EPO E2F1 NXPH3 CSRNP3 CSF2 DHH ADAM15 SUV39H1 PKNOX1 KIF2A GPR62 FTCD BRICD5 KLF1 PEX11B CLASP2 SSUH2 CTSG NDP COLGALT1 SCGB3A1 WNT4 SLC30A2 NAE1 ZFPM1 WNT1 GRM5 CAMKK2 RAVER2 MIP SSBP3 NFIX TTC28 TYW2 NAA60 CCNL1 PLEKHJ1 CHRNG DCLRE1A ZCCHC10 RABGAP1L ARNT2 SFRP5 MS4A12 PTK7 INTS4 HCAR1 SARDH FURIN HP1BP3 SACK1H GSTK1 KCNK9 C5AR1 MTCH1 PCYT1A SP7 ZNF469 NLRP3 COL4A1 MST1 CLCN1 SSX3 APOA5 PTX3 MNS1 NR2F6 AKAP4 THAP10 GFRA4 SLC23A3 ALLC TUBGCP2 RIPK4 RBM47 ZNF287 TSEN34 TM2D1 NRG2 GRIN1 WDR25 GDF9 ZNRF2 TRIM9 SPAG9 PCDHGA11 TULP1 CST9 HYAL1 C1QB CA11 MAP3K20 SZT2 COXFA4 CRNN HM13 KIRREL1 MAGEC3 TAF2

Column: 41419_2023_5788_MOESM3_ESM.txt--Unnamed_318
Caption: on five independent GBM expression datasets for all the human TFs [33] (Supplementary Table **S2**)  Supplementary Table S2
Genes (391): THRSP EPM2A MYO9A PLXNA3 RGS18 ZAP70 MYRF ALDOB CBFA2T3 HLA-G NQO1 YJU2B PIP5K1A ICA1 RBM4B GATA4 SLC17A2 CXCR5 ZZEF1 CST9 APOBEC3G RRM1 SLC5A11 KISS1 CCT6A HTR2A HSPB9 BBS7 IFT80 DYNLRB1 ALOX15 SETDB1 SGCZ MEIS2 ROBO2 RBP1 ELAVL2 RAD51C TRAPPC13 PPEF2 CPLX2 NPM2 FUT1 BHLHE40 ZCCHC10 TMEM169 CDX2 SMPD2 NECAB2 SH2D6 DNAJC4 MC4R CADM3 EVI5L SERPINB6 EFR3B TSPAN4 NUDT15 CARD14 IBTK TUSC3 CISH FGF1 GNG3 CD244 FPR2 C1orf105 NET1 PARVG EXO5 SULT1B1 CPLANE2 PDIA6 GUCY2F CLIP3 HERC1 TLR9 MEX3A OGFR MEF2B ENTPD6 GRIN1 WDR33 IL1R1 GLYCTK TGM6 DRC5 ZNF236 RNF103 TLE1 CD300A DLG5 PTPRC SMC5 TPD52L2 LCP1 PDE4C MECR NETO1 PCDHA2 GATA1 NUP85 CYP8B1 FGFBP1 SPRR4 NPPB RTN1 BAHD1 KRT14 ARMCX3 SPRN ERBB3 CRHR1 NYX PER1 CALU NECTIN4 NAALADL1 ICE1 PPM1D BBOX1 CSE1L ZNF785 PGBD1 VPS37B TCAP DAZAP1 KCNC3 POLR2B CEACAM7 MVP REPS2 DCLRE1A C1QC FAM135B ZFYVE16 CYP2A6 PKN2 OTUD7A HDGFL1 MAN2B1 ELP5 RNF185 OR8D2 ITGB8 MIA2 RECK PCSK7 TJP3 ACY1 ACSF3 LGALS9 AKT3 ZNF208 PERM1 EBAG9 GZMK OMG RPL10 S100A10 RGS12 SLC5A2 PRSS8 NFATC2 TUBA8 ARNT2 RPS6 TRIM31 PEMT PPP3CC QNG1 SMAD3 MTMR8 TRRAP PXN PTGER1 GRK6 C16orf46 GTF2I ANP32E ACAP2 MYO15A RHBDF2 ECEL1 BAIAP2 FNDC8 COX6B2 GBP2 CGA KRT74 SLC2A10 PRLR NECAB1 FAM117B YBX3 ITPRIPL2 FBXW11 KLK10 RNF43 CST1 SPIB RIPK1 RSPO4 LRFN4 CMTM6 NPTXR KDM4B NKPD1 EIF2S2 SRP72 CBY2 FAM170A BAP1 MLNR SMG5 NAP1L4 PSIP1 PAMR1 CTTNBP2 SOS2 PIEZO1 NPPA SCGN FCRL2 CACNB2 RPRD1B EDA MMP16 HACE1 PRDM12 AGR2 GTF2E1 CREB1 LRRC40 PYGL DNPEP CFAP61 STEAP2 SLIT3 CDC14B EPHA1 ABHD16A STIM2 PLAAT2 RIF1 CIAPIN1 SETD1A PRKCH TIAL1 ALDH3B2 ATP8B2 RANBP3 MCTS1 SIX5 HSPA13 GNAT3 BSN NR1I2 PHOSPHO2 GPAM PGBD3 AIF1 YDJC PRAP1 ITGBL1 FDX1 HSD17B2 SLC24A3 EXT2 SUPT20H SUGP2 C4orf46 FAM194C GUCA2A GJB1 TGIF1 LMO3 RUNX2 ETV2 HABP2 AICDA TMCC1 CRP THNSL1 LTN1 LIMCH1 SPMAP2 FZD1 ARF4 LARP4B GLI4 DIRAS2 MMP15 XPNPEP2 KRT73 ASH1L FGF3 NLRP1 PPM1E CLTA ZNF341 ADGRG3 AFAP1L2 CREBBP SLC22A11 EIF4EBP2 CHST4 CYTH1 FIBIN TECTB TPSAB1 HACD3 SOCS6 ITPR2 ANKRD24 CCT2 GPBAR1 TRPM6 ICOSLG ASB11 PRR3 HIKESHI LTK KRTAP8-1 CD53 MRPL20 CFP CAPNS1 CDCA7L ADGRE2 TUG1 UBE2D3 CDHR5 RGS16 IGLL1 RPL15 TMEM259 SLC2A9 IFRD2 PLXNB3 FMNL2 KCNH1 GCN1 GSK3A SCGB2A1 MYOC GPX5 ZC3H7B INTS4 ESR2 UNC93B1 WNT6 POGLUT2 INO80B GP9 IGFL2 ZNF830 IL23R SLC7A7 STH MRPS12 PAPPA TMEM145 DLX6 UNC13C ZSCAN26 KLHL27 GRM7 KLK13 ARHGEF11 WNT10B TIMP1 LSM4 INS DSE FAM162A RETSAT LARGE2 SACK1F VCX2 TRMT61B ANK1 RCAN1 PTPA PDE6H EPB41L4A CYTH4 ANAPC2 RHAG SLC15A3 ANKRD13C

Column: 41419_2023_5788_MOESM3_ESM.txt--Unnamed_319
Caption: on five independent GBM expression datasets for all the human TFs [33] (Supplementary Table **S2**)  Supplementary Table S2
Genes (410): MACROH2A2 GABRB1 DDX31 EPB42 GRINA FANCF NDRG3 TMEM151B FBL ZNF350 IGF2R KBTBD6 E2F8 CCNL2 SPMIP2 ATP2B2 ADAM2 ZP2 SEMA3D CPSF1 NUP107 NUFIP1 DDX19A CRHR2 CLEC2B SLC16A11 DNAAF1 EXTL3 BCL2L10 CSNK1G1 ABCC12 KCNAB1 RPE65 ITGAD GTPBP1 ART5 MT4 GPR26 ARFGEF2 TPT1 IFT57 LIN7C ERAP1 CCDC191 NCSTN DYRK2 CPLANE2 TSPO KDM2B EDA SLC25A36 CEP76 PPP1CC C4BPB BTBD16 GSTA4 OR5I1 FCGBP HAND1 UBA2 UBE2H SLC22A13 SPATA31E1 HAUS3 FMNL2 RPS24 SHBG ZBP1 KIF5B WDR1 CRYZL1 RPS9 NOTCH3 MUC2 MORC2 CSNK1E RHOT1 ZNF317 ADAM8 XPNPEP2 CRYBA1 MIOX ACTB ZCCHC14 KRTAP19-3 PGC UPP1 HECTD3 TAF6L CORO1C G3BP2 FGR XRCC1 GNG13 CYP3A43 LTB GLI2 MOS CYP2A6 PANK2 RTP3 ACP5 BCKDK EHD1 KRT17 NCDN ARMH1 METTL22 IQGAP1 ZNF207 ZNF30 PPP4R4 ZNF281 PLCB1 NIPBL ITPR3 CYP1A2 AMN KMT5C HVCN1 TGOLN2 TSNARE1 ZC3H3 POT1 INSL5 FLT3LG PAWR KIAA1586 CSDC2 TNFSF10 MRPL37 BOD1 CLDN14 DNAJC2 FAM178B FOXP3 SPG21 FAF2 ARHGDIG RPL3 WNT5B SLC66A3 ZC3H7B RANBP3 CCL25 HPGD CHD6 CFTR SLC22A7 DNASE1L1 GNA11 CDH15 TNP1 HID1 INF2 SARDH OPRM1 PIM1 CREBZF GTF2H1 GRK6 TPPP2 ELL CLDN6 TRANK1 PRSS27 CRCP CD33 TNFAIP1 GRSF1 SULT1C2 ACCS HOXD9 CXCR3 H2BW2 GAPDHS H1-1 RAB11B PRM1 ZNF416 CC2D1B KRT1 TTN PNMA3 RAX2 RASSF7 PAPPA2 PPP1R3F ZNF292 CIZ1 NCOR2 MYBPC2 CFAP92 TRPM1 DGKA VCX2 ALDH6A1 R3HDM1 C5orf34 UPF3B ZNF133 INO80B TSPEAR BCR SFI1 RBM12B CYFIP2 WIPF2 F11 S100A11 FBXL3 FAM107B TRAPPC14 CDSN UCN3 MCUB SEMA3B DTD1 NTF3 SOX5 PTGFR TAOK1 CCR8 TNFAIP6 SHROOM4 MAGEL2 MELTF ZNF44 ZNF300 NOL4 TREX2 COPB2 CLEC7A CPLX1 TRADD NVL RHEB LKAAEAR1 PRRX2 EPN3 U2SURP CST5 CAPZA1 USP21 PAK3 ALDH1A3 PSPN KLK2 DCAF7 LRRC4 SLC30A3 NOC4L PIGC DEDD ETFDH SGSM3 LDLRAD4 GATA5 HOXC8 TNNC2 AP3B2 TRHDE ETV1 HES6 PPP1R8 QTRT1 PAK2 RARA GCNT3 CALU ABCB9 FBN1 SEC24C ADAD2 ARNT PID1 SLC35E3 ATF5 DUSP9 MED7 CMA1 FAAH2 OPN1SW SLC45A2 SPECC1 CHRNA10 FERMT1 MPV17L AZIN1 FOLR3 GUCA2A SLC5A2 MB21D2 NEU3 ATP4A KCNC4 BARD1 TPRKB CYBC1 DPPA2 FUT2 APOC4 ANKRD12 PTP4A2 KDF1 SLC26A8 GPX5 SAFB2 SQOR NNMT AKR1C1 HCK C11orf86 YLPM1 APAF1 DNER TPI1 STAG3 GPR183 ANGPT4 MS4A6A KCND3 PLXNA2 ANXA13 RBM3 SPTB ATP5MK EIF2S2 ZYG11B GRM4 AAR2 FGF6 PEX5L CA5B TEP1 CORO1A MSL1 AMHR2 MAP4K5 TMEM158 MRPL50 SRGAP2 TMUB1 GON4L PPIL6 DLL1 ZNF77 AMER3 TPM4 ARHGDIB C19orf53 SPPL2A SMOC1 CRH CRYGB AP1B1 PNISR CROCC ZNF202 ST14 CLCNKB ASIC4 FBXL20 HSF4 MINDY3 WDR19 RYK FZD7 GOT2 HPX ARPC3 NMUR1 ZNF235 TMBIM1 YBX2 H3C12 MC5R TUBAL3 N4BP1 ZNF619 FUS LARGE2 FXYD1 YWHAE CTIF SMYD1 IGHMBP2 DRAXIN PLEK UCP3 TLE1 MTHFR FCN2 PRPF39 PADI1 DDR1 LXN SLC27A5 NOD1 DMRT1 FAM184A GPBP1L1 KLK12 CACNA1A SMPDL3B CNTFR TAF8 SMARCAL1 FOXN4 C2CD5

Column: 41419_2023_5788_MOESM3_ESM.txt--Unnamed_320
Caption: on five independent GBM expression datasets for all the human TFs [33] (Supplementary Table **S2**)  Supplementary Table S2
Genes (393): NIPSNAP3A SLC1A4 GAS2L1 SLC15A1 PPWD1 SUB1 S100A9 LPAR3 PRODH2 RPS14 RPS19 PERM1 CCR3 AP5M1 SLC25A38 JAKMIP1 ALPI AKAP10 NKX6-1 MYOC PADI1 GFRA1 ATG5 TRMT1L BPIFA1 MACIR DOCK2 RGP1 PRX DCAF7 FES RIC8A GFRA3 TBC1D12 TRIM17 SEC14L3 HM13 LRFN2 TRIM36 NLRP1 NOL9 KRT20 GATA2 CTRL DNAI1 SCTR CDK2 IL1RAPL2 HEXIM1 RAB1B TREX2 ZFYVE1 DDX31 MUC13 MTERF3 USP33 KIAA0319L SERPINA4 BPIFA2 NXPE1 REG3G SLC22A9 LDLR KEL UBE2I FABP1 LRRC4 PTPRK PTAFR FCER1G SIRT2 FAM162A DDX52 ARHGAP26 GSAP TMEM225 SHBG MYL11 FRS3 PRLH ROGDI TLR3 TXNDC17 PPP1R8 CTSL CIB3 GARIN3 DPM3 ACVR2A SYT1 IARS2 NR1H2 ARID4B SLITRK6 INTS4 PPP3CB PZP PURG PAX3 CARMIL2 RPL23 TRPM3 ATP11B MKS1 A4GNT NAALADL2 CTIF PRELID3B PLEKHB2 GRIP1 INSL6 UCK1 PTPRU OPRM1 KLK13 C3orf22 OTUD7B DNPEP TOP2A KIF25 NAP1L2 TNXB GSTT4 HAUS5 SLC6A15 SMIM3 SCN10A RFTN1 CLNK BAX RPN1 KLK5 GSG1 EIF2AK3 MEF2C SSB MYL10 ARHGAP6 GALNT10 RGS18 CST11 CRTAC1 PAK2 NCR1 GNMT CLCC1 KAT8 TAPT1 ZNF598 TMED2 RPLP2 PLEKHA1 CDKL1 FASTK RTBDN RAB40A NAT1 CNOT4 CHPF ITGA11 TPGS1 TRPC1 LRRTM2 SACK1C MMP24 USB1 PYGM DCUN1D3 CASR TSHB LARGE2 ZNF248 CITED4 MTSS1 LUC7L3 CRYBA4 TTC14 SLC24A2 SMIM8 SIRPA SERP2 DPYSL4 RICTOR ZBTB32 NMNAT1 VPS52 ECRG4 UNKL TMEM92 MLANA MDC1 SLC13A5 CALD1 FBP2 TXN DCAF10 POLR1B LENEP CDSN AFF3 SETDB1 TPPP2 AFF1 CCDC197 EPS8L3 MRPS12 VPS26A TCF4 ADCY6 UCP3 CNGB1 GLUD2 LRRTM4 TSC22D2 SLC5A5 SLC25A47 STK40 CYP2A6 KLHL35 MTX3 TADA3 MAU2 GPR27 ATP13A1 PRIM1 GNAI3 REG3A NAP1L1 SCNN1G VIM FUT6 GRIN1 RNF215 ZNF518A IVL NKX2-8 ZFPM2 COL2A1 RIC8B MGP PRRX2 NEU4 SKIC2 SIGLEC16 PRSS55 KLHL3 AFDN SHCBP1 CDX1 TAF9B COPA C6orf15 POLH CHRNE HNRNPK CACNA1C SDF2 ZNF215 CYP3A43 NOL4L ADSL ZNF771 H6PD C3 LMOD3 ZNF250 OR10C1 ACADS ARVCF MN1 AWAT1 EIF1AY NOS1 TRARG1 SIAH1 ZNF444 KPNA6 DAGLA SAFB2 SDC4 AMHR2 RGMB DHTKD1 ABCF3 SLC52A2 PUM1 CCN4 CIAO1 GZMB CNOT1 MEOX1 TMEM248 TRNAU1AP ATL3 ZNF415 ARK2C NLE1 RTF1 HLA-DOA LCE1E CPN1 ANO9 HNRNPR VIL1 MYH14 CCDC120 PPA1 ZNF227 EMP1 SIGLEC7 SIL1 KCNN1 GNAI2 ATG2B LTAP1 KIF1C RPA4 BCL2L12 CYP2A13 SLC33A1 ICOSLG TBXA2R USP15 LFNG PPM1D DUSP26 FOXA2 MS4A7 HGFAC POU5F1B ALOX12B SGSH YBX1 IRF2BP2 PKIA SCARA3 SNTB2 PTP4A1 SDC1 MBD3 PITPNM1 NSG2 TINCR HSD3B1 HBE1 SH3BGRL2 RASGEF1C TTC36 PPP1R3A NFYC STIM2 RUFY3 COPS9 FAM117B TFRC RGSL1 ZNF426 TOB1 COL6A1 ELP3 KRTCAP2 NCOR2 SIRT3 HLF PCDH11X SMARCE1 CCDC121 ARF4 SERPINA9 LMAN1L RBBP4 ATAD1 NSUN4 PTPN7 RPA2 ANGEL2 TRAF5 ODAD4 CEACAM7 BLVRA LSS LUZP4 IGL ADA H2AC25 WDR53 SH2D1A TPP2 TMPRSS6 TCN1 RANBP9 PDIA2 TPCN1

Column: 41419_2023_5788_MOESM3_ESM.txt--Unnamed_321
Caption: on five independent GBM expression datasets for all the human TFs [33] (Supplementary Table **S2**)  Supplementary Table S2
Genes (396): TBC1D2B WNT11 TIAL1 OGFR GRM1 SNAI3 BPIFA2 ST7 PRAP1 JMJD6 FBXL5 GRWD1 ARF6 ALKBH5 MED16 TNS1 TSC22D1 TMLHE IL25 ING2 ADRB2 MRPL16 NXPE1 WAPL TAPBPL AKAP6 EPHA8 APRT SLC25A22 VWA7 GAS2L2 DLK2 VPS37D RPN2 NLGN1 ELOVL5 UGT1A6 ZNF843 ARHGEF12 IKBKB MMP8 PROM1 ARHGEF11 SIT1 GRB10 TLCD3A U2AF2 SYNM NRSN2 NAMPT CIMIP5 WFDC8 ZNF34 CSNK1G2 MED20 ASPG SLC39A8 INSRR RUSC2 LACTB2 TEAD4 CADM4 MGP JAKMIP1 LRRC43 A4GALT WIZ PHF20 ITGB7 GSK3A PLCG1 CDKN2D SEC61A2 POGLUT3 STRN3 TCL1A RAC2 NOTCH3 SLC38A3 RRP15 PNMA3 HECA OTC CYP2D6 SBK1 MAMLD1 CCL28 TM2D1 TTC39A ZNF614 PDS5A USP40 SHC1 PAX2 GALNT17 ZRANB1 KHDC3L RHEBL1 APAF1 SLC25A30 B4GALNT3 AHSP SORBS3 SLC19A1 PCDH17 KIF25 ZFP2 KLF12 CTSL ORC1 SH3RF2 DYNLT2 S100A4 SMCHD1 CCDC38 CNOT6 DND1 ZNF354A MATN1 ZNF318 SPRR4 PPP6R3 SMURF2 SEMA3B PLA2G2E HOXD13 ACTR8 KRT13 CYTH1 PACSIN3 ETV7 CTSG REM1 ZNF461 ASNS OSBPL8 GPR183 GSTA1 COL6A3 PRDM14 GNAS OCRL ZFAND3 OGFOD2 OVOL2 RAB27A ANKRD60 PLPP7 GZMM PNMA8A MEX3A DCAF8 PRDM2 HDAC4 SLC45A2 PLP2 RAX2 MTMR1 GARIN3 PTPN14 RCBTB1 HECTD3 KCTD1 ARRDC1 GORASP1 UNC93B1 KRT79 RBPJL MPPED2 CDK15 CD74 UFL1 SYT5 RGS12 AKT2 ZNF775 OR12D2 AGR2 TSR2 ZNF785 CDK3 LDLR GPER1 F7 ALS2CL PABPC3 CRCT1 UTRN G6PC2 RNF151 DTNA ZNF148 TMPRSS13 ARF1 FAT2 ZNF793 FOXD2 NUCKS1 IL17RA WNK2 GNB1 PYGM MLH1 PCDHGC4 LRFN3 PRDM10 CXCR3 STRBP GID4 NCR3 WDR93 EDAR ARHGEF16 SDHD SPAG9 UGT2A1 IL2RA DHRS12 CALCA ANXA9 RAB6A DNASE1L1 NEFM SSX3 ADGRA3 GPR107 PGAP4 ZNF646 PIGT SP100 HSD17B2 CLIC4 CCL2 MTDH NDC1 ZNF248 KIAA0753 RPE SPMIP5 INHBC MTMR9 LAPTM5 TNS4 RASA3 MTMR14 RRBP1 ZNF571 MBNL1 IHO1 CRYBB1 MAPKAPK2 ZNF682 IPO7 ZNF467 COL11A2 TBX5 DDX18 DYNC2H1 CACNG5 THUMPD1 FBXL8 MYEOV FRMD4B GTPBP1 CYP2B6 PGLYRP2 SPPL2C DYNLRB2 MOBP TAF3 RAB5C TUFT1 TERF2IP XPO1 SLC25A36 CCL16 MPRIP HAP1 RPL22 ERN2 PPP1R10 PLXNB2 RPL10 TTLL7 TRPC6 C11orf68 KLK15 MPZL2 POLG2 GRID1 MYO19 DNAJC5G ADRB3 TUBGCP2 ADAM8 CNOT12 INVS JADE3 NOX1 TP63 GUCA1B ROBO2 DDC GGA2 CUL7 CASKIN1 FIBCD1 MAD1L1 CREBRF DNAJC2 SRPRB SLC1A7 MCCC2 BIRC3 TYROBP MMP11 CCNJ SLC35A2 HLA-DOA TSEN2 SS18L1 NRIP1 FIBIN NAT8 ENAH DNAJC7 RFX2 GH2 BET1 ITIH4 HNF1A SLC26A1 CYFIP2 FAM178B EXOSC2 MYO3A CLDN7 IRF5 TTC3 TLDC2 HACD4 MEGF10 POLR1B PDCL DOK4 SLC26A3 PYY LYZL6 RCN2 EIF4E3 QTRT1 RANBP17 GKN2 RESF1 GNRH2 SNRPD1 PILRB DCLRE1B CD82 NSUN5 RSPO3 HAVCR1 CHRNA6 CES3 HMG20A C16orf78 C6orf120 TENT5C NFIB TAFA2 ZCCHC14 ELOA2 ALDH5A1 CLEC4E MBD2 FABP1 SPDEF ADGRF3 PCNA CDX4 NOXO1 LYZL4 SLC11A1 CST9 RAPGEF3 TSPAN6 TMEM255B ADAMTS20 SKI CFAP65 SIRT4 MPPED1 TNK1 EMP3 TARS1 DOLPP1

Column: 41419_2023_5788_MOESM3_ESM.txt--Unnamed_322
Caption: on five independent GBM expression datasets for all the human TFs [33] (Supplementary Table **S2**)  Supplementary Table S2
Genes (396): VTI1B SPRING1 TEX13B CCL23 PDE4A SYMPK S100A6 ZXDB PPP2R5D FKBP8 CFAP74 PPFIA1 FAM186A TOP1 GALT AIDA HPCA CLEC7A PAXBP1 CCDC78 SFTPB CGREF1 INPP5K LRTM2 SEC22A PAK3 YOD1 PCK2 ANKRD12 SLC27A2 GRIN2D CTDSP1 FOLR1 SLC1A6 LIG1 KLK3 IFT140 GABRQ KHDC3L GH2 BMP3 GNB2 LKAAEAR1 OSBPL7 WNT5A SLC5A2 ZFX PRTG ACTN4 RRP1 GPR21 MAT1A ILK TMEM119 IRF4 LARGE2 TADA2A TMEM121B C8A MRPL9 ZNF682 GUCY2C SLC8B1 LYAR IFNGR2 GUCY2F ECM1 YIPF6 FIRRM ZSCAN16 PHLDA2 FBXL20 CIITA RBM47 KLK10 SNRPD1 GLP1R MTARC1 IGSF8 COL14A1 TRAPPC13 HS6ST1 TLK1 ZNF629 GRM4 NPTXR PID1 BUB1 ABHD16B APBB2 MUS81 WDR19 RIOX2 HTR1B TMEM154 CABP4 CLDN18 PIK3CG AARS2 MIXL1 TAB2 LRP2 INSL3 MMP11 RFC1 PSD4 RNF8 SIDT2 IL34 GTPBP10 CTBP2 TRABD INHA CSF3R ZNF444 ABCA7 ASRGL1 ZBTB21 DSE TRIM21 PCDHGA1 MTRFR MRC2 VMA22 TEK SACK1A NME5 SYT17 DMTF1 CARS1 BAZ2B KRT14 ARHGAP18 MGAT2 YPEL3 ZNF470 TP53TG5 MUC5B USP8 MMP24 AGPAT4 AFG2B ZNF140 TARS1 MAP1B NEFH YARS2 TRPV4 CLDN8 ZNF43 RRN3 ITIH4 GPR50 FBXO11 STAG2 WWP1 CDH15 CPQ CSNK1A1 NUDT11 SAP30L AP3M1 PACC1 PDIA3 FATE1 TNNI3 ABHD17C ROS1 ZCCHC18 B4GALNT3 FAM181A CACNG6 BORA SLF2 LARP4B MSL1 UNC79 FOXH1 SLC26A1 ITGA2B SDCBP2 ACACA ANKRD13B NR1H2 PACSIN1 FBXO9 RAD23A C16orf78 EPN3 AGRN TIPARP SLC7A4 SGIP1 PATZ1 UMOD PON1 TAS2R4 CPT2 MAP4K5 ERN1 PDE3B RARRES2 CHIT1 FNDC8 WDR18 FAM171A2 GNLY TCF3 NLGN2 MS4A1 UFL1 LAT2 WFDC2 SPATA3 HTT CLIP4 SPATS2 AGBL3 NUB1 LMOD1 KAT6B CDK17 MLYCD SRSF1 ALOX12B POLG SMARCC1 POMC REN ERCC6 BDH1 MYOZ1 MBNL1 C1orf115 PTP4A2 NMRK2 CHD4 CELA3A AGO1 CIMAP2 ZNF443 S100A2 SPRN RHAG OXER1 EIF1B MPO BOP1 ISLR2 HCN4 RPE65 RIC3 STX2 PHF1 SLC30A2 CLEC16A SEMA3D OSMR PTCH2 SMCP GJA3 CD79B MTCL3 GIMAP6 ANKRD46 KRT74 TSLP DPPA5 SPSB3 SLC17A9 WDR24 TMPRSS4 TTLL10 TMEM205 TNPO1 RAD51AP1 GRIA3 POLRMT UCP1 GPR137B TMCC1 SYNPO2L PDE1B RAD23B USP48 SIRPB1 CDX1 MBD5 FSCB CDK5R1 RAC2 AKT2 DDC MRPS18A PLK1 IGF2BP1 NDOR1 CASKIN2 ADAMTS20 DISP3 TMEM92 MRPS14 RRAGD B3GNT5 COQ7 FEM1A PHKA2 KRT37 KCNJ11 SOX2 ZIC3 IGFBP7 CLDN6 SOD2 EZR ELP2 EI24 PHF21B ZNF654 MAPKAPK3 IHO1 TMEM266 SNAI1 UBL5 NCKAP1L FBXW7 DMPK BPIFA1 TEX30 NPR1 COPB2 C20orf173 MET CLCN3 RIPPLY2 FAM76A ANO9 SLC35C1 RAP2B GPHA2 CD93 HDIP1 ABCA4 IRAG2 COL17A1 TIMM17B ILF3 HOXD12 CSTF2 NADK SNRPD3 RBP1 SYNDIG1 EGR4 GTSF1L ABO TTC23 SRSF3 SPN RBM39 IL4 TMEM160 FAM131B PKN2 CYP4B1 VPS13B SMG7 ATAD1 TEC POU2F2 TGFBR1 CYP3A43 TSPO ANP32E FAM234A WRN MTAP SPMIP9 DUOX1 WASF2 SHISAL2A ZNF575 NTN3 GK2 CHD6 ZNF700 WFDC10A CRYBB3 P3H1 ABCC3 DPYS CLASRP CYP2F1 APC2 CENPU GPM6A
